Gene lists read by software from the paper's tables and supplementary files (Rummagene). Names were converted to human gene symbols, whatever the organism studied; row order is not kept.

Genes (13): ALK, BRAF, EGFR, EWSR1, KRAS, MET, NRAS, NRG1, NTRK1, NTRK2, NTRK3, RET, ROS1
Column: CAM4-11-3226-s001.docx-4-Gene
Caption: The composition of all PCR primers and probes is given in Tables **S1**  Table S1 Table S2Table S3Table S4Table S5Table S6Table S7Table S8Table S9Figure S1Figure S2Figure S3  Click here for additional data file

Paper: PMC9468436
